Source: Rummagene, which extracts columns of genes from supplementary tables. Genes are given as human symbols even where the study used another organism, and not in the table's order.

Genes (5): C3, C6, C5, C2, C4A
Column: 12870_2022_4011_MOESM1_ESM.doc-0-Mark
Caption: that several regions are conserved among phytochromes, and even different classes of phytochromes (Fig. S**1**)  Additional file 1

Paper: PMC9793604
